Source: Rummagene, which extracts columns of genes from supplementary tables. Genes are given as human symbols even where the study used another organism, and not in the table's order.

Genes (8): VIPR1 KLF4 ANOS1 PTEN CTNNB1 CRIM1 IGF2BP3 LEF1
Column: main.nxml-Table_5-Target_gene

Paper: PMC12505676
